Gene lists read by software from the paper's tables and supplementary files (Rummagene). Names were converted to human gene symbols, whatever the organism studied; row order is not kept.

Genes (15): COX4I1, CYC1, GAPDH, HDAC6, KAT2A, KAT5, KAT7, MT-CO2, NDUFS1, NDUFS2, NDUFS3, NDUFS4, SDHB, SDHD, TH
Column: ADVS-9999-e78220-s001.docx-3-Genes

Paper: PMC13650024
